Paper: PMC6138936 (part 1 of 3)
Gene lists read by software from the paper's tables and supplementary files (Rummagene). Names were converted to human gene symbols, whatever the organism studied; row order is not kept.

Column: 13059_2018_1512_MOESM2_ESM.xlsx-MXE_H1-_ME-Gene-symbol
Caption: to as hESC differentiation-associated AS exons (Additional file 1: Figure S1C and Additional file **2**)  Table S2. AS events (AS exons) during the differentiation from H1 cells to differentiated cells. (XLSX 1852 kb)
Genes (152): MYSM1, RFC1, MND1, CSNK1A1, DPY19L4, ZNF142, PGAP2, NBEAL2, JMJD1C, EGLN1, ZNF263, CDH3, IFT80, SPATS2L, POGZ, CLN3, CAMLG, NMT1, HNRNPD, SLC9D1, EMSY, PDCD7, RABGGTB, CCDC88A, SNX14, APOBEC3F, FASTK, RAD50, MAPK7, CAPZB, GAREM1, HDAC6, PNISR, TRIM36, FBN3, CTNND1, TRAM1, WASF1, FBRSL1, GMPR2, PHF3, ZSCAN10, HIF1A, SUPT7L, RYK, MIS18BP1, RBPMS, OSBPL1A, ECI2, TMEM126B, CTBP1, BDP1, LRIG3, USP44, UPF2, MBD1, TFDP2, DFFA, ENTR1, MTG1, CALD1, PEDS1, BRAT1, ACTR6, ELP6, CPSF7, ZMYM4, MGST3, ADAMTS10, DTX2, TBC1D15, RNMT, BICD1, TRPC1, CDK11A, MFF, HDAC7, DLG1, WAPL, CSTPP1, PXYLP1, CIZ1, DYNC1LI2, KIDINS220, SEMA6C, COQ4, RBM6, RAD17, PPRC1, NOMO2, FAM193B, MTF2, IGF2BP2, FKBP5, SLF1, BPTF, SYNE4, NME1-NME2, POGLUT2, RNF38, GULP1, CD200, MPZL1, EPB41, CD44, SHOC2, ZKSCAN8, TMEM161B, GAL, SHLD2, PEX16, STK25, EIF4G1, SCG3, TMPO, STRIP1, HMGA1, NOP58, ORC6, RPAIN, PICALM, AXIN1, SMC4, OSBPL8, YWHAE, SYT1, SLC50A1, C11orf58, PLSCR4, TMEM14B, EIF4A2, MYBL2, SDAD1, EBPL, LCMT1, ARHGEF40, PFDN1, BCAR1, RAB17, PPHLN1, GLB1, GOLIM4, SCLY, TOR2A, REXO2, ADPGK, METTL3, YEATS2, HAUS8, ZNF280D, SIVA1, FOXN3

Column: 13059_2018_1512_MOESM2_ESM.xlsx-MXE_H1-_TBL-Gene-symbol
Genes (339): TSPAN4, OGT, TMEM59, FBRSL1, ABHD17B, TASOR2, LRR1, RPN2, ZNF778, FDPS, MARK3, SEC31A, TFDP2, SEC24B, PRDM2, ADGRL2, CD44, NUDT6, TP53I13, PAXX, TCF7L2, FCGRT, HMGCS1, HDAC5, NOP56, CAMSAP2, HMGA1, KANK1, LRRC8A, NEMF, TSC22D4, PFDN1, MTF2, MAN1A2, RSBN1L, COL1A1, TUBGCP5, HMGXB4, ZNF121, PDLIM2, SYTL1, ESYT2, TPM2, PDXK, HLA-A, UPF3A, OLFM2, PPRC1, MSH3, EVI5, CBX3, CTSC, FBRS, SYNRG, HDHD5, DCTN1, OFD1, GOPC, C8orf76, SLCO2A1, SLC66A2, ZUP1, MND1, LSM14A, RSPH3, SLC22A17, ARFIP1, USP48, RCOR3, SUN1, CHN2, NEBL, PDCD7, TRDMT1, SDC1, ZNF638, ARHGAP10, PNISR, STARD4, MARK2, CCSER2, KIF21A, EI24, PTK2, PLEKHA5, CA5B, TXLNG, GPN3, TACC2, HMGXB3, CSRP1, TRPC1, FOXM1, FGFR2, ITSN1, GRAMD2B, RAB27A, MBD2, CEP85, EIF4G1, ADGRL3, MAP3K8, TIMM9, CMTM8, DNAJC21, AXIN1, FAR2, PRKCZ, CCDC90B, CYP11A1, DCTN6, SMC4, PPP2R2A, ZMYND8, HSP90B1, INTS14, ETV4, PHF3, NIPBL, GABPB1, GPR137, MIS18BP1, GOLGA3, PLOD2, ARHGEF40, USP32, SERPINB9, SNX14, BTBD7, LCMT1, STARD10, SLC25A13, U2SURP, NIPA2, PLAUR, TRPV2, EEF1G, SCG3, ZNF451, DDX46, PAPOLA, SLF1, BAZ2A, TRAM1, INTS11, SHOC2, RFC1, USP35, RWDD3, RABEP1, CHD6, RYK, MPHOSPH10, HFE, BCL7A, RNF38, HINFP, SIN3B, USP33, CTBP2, UPF2, HSPA14, DEK, ZCCHC7, MCM10, CCNE1, CLMB, EAPP, CCDC47, SENP2, ARHGAP18, ABCD4, KDM5B, PTPDC1, MIER1, PRRG1, EPS8L2, KGD4, TXNRD1, OBSCN, LMAN1, ANKRD50, ACBD6, ADAM15, U2AF1L4, PICALM, TRAK1, ANXA4, SNAP23, ITGB3BP, INTS2, NLGN4X, USP39, CMC1, NOLC1, UBXN4, RNF168, CHLSN, CD47, TYW3, TUBE1, C11orf58, CYRIB, HMCN2, MITD1, ITGB1, MLLT1, CHKA, TCF7L1, APOBEC3F, MYO1B, SEMA4F, FAM234A, OCIAD2, PPFIBP1, CCDC91, SPATS2L, KNTC1, SLC37A3, DAAM1, DEDD2, EPB41L2, AUTS2, VEZT, BRWD1, INIP, AGO3, SYTL2, BOK, TEAD4, TOP1, LZIC, JMJD1C, KDSR, CREM, MTDH, NAP1L1, CADM1, CNOT11, EPN2, MAP7, ENGASE, MBD1, METTL2B, AK2, EPS8L1, ORC6, VPS26A, MGA, FUZ, RPS9, CSNK2A1, TMEM14B, FN1, CENPF, OSBPL1A, MRTFA, RSL1D1, GDPD5, ABI1, ENTR1, MCUR1, QSOX1, HMMR, NCK2, PPHLN1, EIF4G3, TLE4, MFF, SNRPN, EPB41, RAD17, SUGT1, DNMT3B, SYMPK, ZNF331, PTPA, DAG1, FAM219B, GSE1, TNC, DCAF6, EGLN1, SPNS1, GON4L, BIN3, CSNK1A1, MTHFD1, ATP6V1H, SLC68A1, SUPT20H, REXO2, GAB1, CTNND1, PARPBP, SPATA13, ARV1, RAD51C, TRIM24, USP1, EIF4B, KIF13A, SMPD4, KIF20B, PAIP1, BDP1, FGFR1, TENM3, ANKRD26, LMBR1L, EIF3L, HYPK, CDYL, SLTM, NASP, CRIM1, RIC1, RAB25, CPVL, MED4, FNDC3A, SEMA4C, CEP57, OCIAD1, DHX29, MAP3K4, DNM2, CBS, WAPL, PALM2AKAP2, HOOK3, FAF2, NUP88, RALB, PSMB7, RNF138, LSR, TGFBI, HLA-DMA

Column: 13059_2018_1512_MOESM2_ESM.xlsx-MXE_H1-_MSC-Gene-symbol
Genes (298): CYRIB, TPM1, CD47, CIZ1, ACSL3, EPB41, HDAC7, RAP1GDS1, TMEM198, MND1, CBX3, CADM1, METTL26, ARHGAP39, CTSC, MLLT10, FKBP5, YIPF2, CDC25C, YPEL5, BAZ2B, PIKFYVE, BAZ2A, U2AF1L4, TANGO2, HDAC6, SLC9D1, TYK2, CD44, LTBP1, MTA1, COL4A2, PRUNE1, FTH1, MIER1, SELENOP, EMSY, EIF4G1, ENAH, LRRFIP2, TRAM1, MARK2, EGLN1, MTG1, MBNL1, SKA2, MGST3, SMPD4, STK25, CCM2, RPAIN, CELF1, MARK3, GRIA4, HSDL1, EBPL, SPTBN1, TMEM161B, DPY19L4, PKIG, SYTL2, NBPF9, SLC30A6, SHOC2, TXNRD1, TMEM59, LCMT1, TPST1, FGFR1, COL8A1, SEC31A, NMT1, PHLDB2, CKLF, CHKA, RAPH1, NHSL1, NOMO2, DFFA, CREM, RNF138, MBD1, ANK3, DENND5B, BPTF, PTK2, ITGB3BP, SEMA4F, ANXA2, TMEM14B, MKKS, NR1H3, TMX2, UTY, CERT1, NDUFV3, SLC66A2, TRIM36, AP2S1, SLC35B1, ZNF121, GIT2, BIN1, ATP5F1C, TPT1, PFDN1, PGPEP1, LTAP1, AMT, KLF7, JARID2, PKP4, VEZT, CASK, TPP1, SPAST, MYO1B, SF1, MATN3, PCED1A, NAB1, TRPC1, SIVA1, CSNK1A1, TSTD2, FXR1, FOXM1, CYB5B, SIGIRR, AFG3L2, KIF13A, ACSL4, CAST, ATP6V1H, TNC, ARHGEF40, ANKRD11, RPS24, NFATC4, NPRL3, FLT1, PLAA, SBNO1, THYN1, LYRM1, SPAG1, FCHSD1, REXO2, RPN1, FAM228B, MITD1, SEC24B, RHOT1, USP32, RFC4, PPIP5K2, PLOD2, PSMA3, HDAC11, NASP, TFDP2, TRIM65, FN1, TRAF5, SRSF3, COL1A1, FAXDC2, VCAN, HCFC1R1, HAUS4, NOP56, BTRC, RWDD3, PHLDB1, ARPP19, GPC2, GSDME, VIM, ARHGAP10, NLGN4X, IFFO2, ESCO2, TRAK1, JMJD1C, SMCHD1, PI4KB, DTX2, COX6B1, DNM1L, HDAC10, BCR, DDHD2, DLGAP4, OFD1, AFMID, NDE1, DECR2, RHBDD2, TPD52L1, NCOR2, EPS15L1, HMGCS1, MBP, RAB34, PTPDC1, SIN3B, RPL36A, GMPR2, AUP1, SFXN5, MGRN1, SLC4A8, OCIAD2, STYXL1, CCDC90B, SPATS2L, ACTN1, FBRSL1, WAPL, RPS8, TPM2, EPB41L3, PRKD2, COASY, RAC1, TSPAN4, PIK3R3, FDPS, FASTK, AUTS2, HLA-B, NUMB, DLG1, DGUOK, TMPO, ATXN2, GULP1, LRP8, RCOR3, ZNF778, NUDT6, HMGA1, SLC2A11, PLEKHA2, PCDHA11, ASPH, PHYKPL, RBM33, ARHGAP22, FCGRT, ABI1, MFF, INIP, RBPMS, MAN2B2, AKR1A1, PPHLN1, DNMT3B, STAT6, NDC1, SANBR, U2AF1, TBC1D32, HDHD5, PRDM2, ETV6, SNRPN, NMRAL1, CA5B, DEF8, SH3KBP1, ABHD12, USP39, CTNND1, CCSER2, CTBP2, CHLSN, TMEM87B, EPB41L2, ZFYVE27, PDGFRA, ESYT2, BTBD7, COA8, CLINT1, POLL, SMC4, SLC22A17, SECISBP2, RNFT1, DCAF6, DCP2, RALGPS2, TXNDC11, HFE, FBLN1, MCRIP2, FXN

Column: 13059_2018_1512_MOESM2_ESM.xlsx-MXE_H1-_NPC-Gene-symbol
Genes (441): METTL6, MRPL43, ARRB2, HVCN1, BSCL2, NDFIP1, POMT1, LOXL3, SENP2, NAGK, MBD1, PALS1, MCUB, RTN3, AKAP7, DDI2, CSPP1, EIF4A2, CCAR1, CMTM7, GTPBP10, ZNF678, CYBC1, MAVS, WDR20, CD200, FOXP1, PIF1, METTL23, SLC26A11, LRRC20, SLC37A3, AMMECR1L, ABI2, DDOST, LEPROTL1, SCAP, OGT, OCIAD1, TEAD4, EGLN1, NDUFB5, INTS7, SLC29A1, NONO, NASP, NQO2, ZNF121, MIA2, POLR2J2, ATP13A3, ETV6, COL4A6, CAPN7, ZNHIT1, SUZ12, CLN6, ABCC1, FGFR2, EIF3L, EPB41L1, ACIN1, CDH3, FCHO1, CTPS2, PIGG, KLHL22, SFXN5, KCTD20, MFSD8, NMRAL1, KIF13B, ADAMTS10, RAD52, CTTN, COL18A1, SAE1, ELMOD3, HDAC5, GPC2, MPHOSPH9, SORBS3, SNRPN, TRMT1, CCDC150, AGTPBP1, HLA-DMA, PKP4, NUB1, SPOCD1, PAFAH1B2, AGO3, TACC2, ATF7IP, LRRC8A, SERPING1, ZSWIM4, BCL9, DLG1, CREM, GALNT17, SLC38A1, CTNND1, PIAS2, UNKL, MYH14, TCF7L2, TPD52L2, RAP1GDS1, FAHD2B, MMS22L, PI4KB, RERE, OBSCN, SLC25A44, REXO2, TLE4, DEDD2, LARP4, U2AF1L4, PARPBP, POGLUT2, EXOSC7, SF3A3, RIC1, TFDP2, MTERF4, H2AZ2, FAM120B, ANKRD11, NME1-NME2, SKIL, OBSL1, FLOT1, FASTK, SLMAP, EPB41, CLK1, LRRCC1, TBC1D7, TMX2, PTPRF, SENP5, RAD17, SHMT1, WAPL, COX6B1, OSBPL6, RPN2, TSPAN2, EBPL, HPS1, MPZL1, CACNA1A, FNBP1L, EPB41L3, CYP20A1, ASCC2, CMTM8, RABEP1, STRN3, FAM86B2, PBXIP1, CCDC90B, NUMB, AP2S1, HPF1, ADPGK, PMM2, MRPL48, HECTD4, ESYT2, KLHL8, ZFC3H1, PTPRA, DNAJC10, GMPR2, ZMYM5, IP6K1, PAPOLA, ARL13B, HDHD5, U2AF1, PHTF2, SMG7, MARK2, RALY, AGER, JMJD1C, HCFC1R1, BAZ2B, SOD2, YWHAE, WDR27, DMKN, UNK, FOXN3, GTSE1, FZD3, HS1BP3, CCDC138, SMIM7, TBC1D31, PLPP5, USP44, HMGCS1, TMEM14B, MED4, N4BP2, ELP5, TSG101, NOP56, IGSF9, CKLF, RNF138, ABI1, CENPK, CYRIB, METTL5, ADAM15, ZC3H14, BBC3, TRAM1, TET1, BCL2L13, RBM23, CTNS, GNB1, RIC8B, GTF2I, CAMSAP3, SH3GLB2, RNPEP, MRPL2, POLB, CHLSN, SPIDR, MKRN2, NMT1, SPG7, RNF38, STARD10, METTL8, ANAPC11, COLGALT1, CDC16, EMSY, AFTPH, FBXL4, SEZ6L2, AMBRA1, LHPP, PLOD2, POLR3H, NUP54, ABCD4, DPY19L4, SPPL2B, NUDT6, GINS1, TRMT2B, SAR1B, LCMT1, HAUS1, ATAT1, TBL1Y, ATG4D, STX3, NME1, FKBP8, SLC38A12, ASB1, TRIM36, CAMLG, NTAN1, DNM1L, USP39, TPTEP2-CSNK1E, PPAT, CCNJL, VWCE, SLC9D1, DNAJC7, MDM4, ITGB1BP1, CBS, HSD17B11, WDR12, M1AP, FOXM1, ACAA1, DFFA, RAB2A, NQO1, TANGO2, FUOM, PIANP, KDM6A, SMPDL3A, RALGPS1, PHOSPHO2-KLHL23, BTBD7, SLC39A10, PDZD4, PACRGL, SLC35B3, NAB1, DAP3, CSNK1D, ALKBH6, ETFB, TRMT2A, METTL26, RGMA, AXIN1, ZCCHC17, ADCY6, BECN1, DPAGT1, SLC66A2, USP10, KIF23, RHOT1, DNMT3B, SLC38A9, TCTN1, CIZ1, GNB1L, CMC1, MAPKAP1, MSH3, SLC16A14, PDXK, GULP1, RBM6, EDA2R, SYTL1, ARHGEF7, NOMO2, UBA52, DRAXIN, YY1AP1, IARS1, MYO9B, CHTF8, ZNF544, UGGT2, TRNAU1AP, PKD2, LTBP1, CACNA1H, FOXJ3, AJUBA, MDC1, NEDD4L, TCAIM, IGF2BP2, DENND5A, BMP2K, CLINT1, USP28, ZNF691, MLH1, SHOC2, RNF34, BPTF, EPB41L2, TBC1D1, EEF1D, NOL9, POMZP3, SFI1, LAMTOR5, ABHD14A-ACY1, TUBB6, LYRM1, PDE9A, SEMA6C, DGUOK, SANBR, ZMYND8, HDAC8, APEH, ZNF138, NR2C1, CHAF1A, GSTM5, MYBL2, XPNPEP1, POC1B, TRMU, DONSON, CCM2, APOBEC3F, NLGN3, PTK2, SIVA1, TPST1, EIF4G3, MKNK1, BIN1, MACO1, ELF2, SH3D19, ERCC1, USP37, SKA3, FXN, PLAUR, SLC22A17, CCNYL1, PPP6R3, TUBD1, ERGIC1, ZNF43, TXNDC11, MTHFD1, BORA, SLC35B1, GSTT1, SNX5, CD46, SRSF7, DERL2, DPPA4, LDAH, ACSL4, TENM3, MYO19, SYTL2, CCDC136, THY1, OCIAD2, ELP2, ANXA2, RALGPS2, MKRN1, SNX1, PARP2, SYCP2L, MFF

Column: 13059_2018_1512_MOESM2_ESM.xlsx-MXE_H1-_IMR90-Gene-symbol
Genes (1751): TNRC6A, CCT6A, FADS1, RAVER1, FNDC3B, LTBP4, ADGRB2, PSMA4, BABAM2, NOL9, MYO9B, LTBR, SFXN5, PLBD2, SP3, RSL1D1, VSIG10, RC3H2, YEATS2, FOXJ3, TLN1, TATDN3, SEC24C, SLC13A3, PARPBP, RAD23B, ATXN10, CSNK1G2, NBN, GOLGA3, SPPL3, ASCC3, PYCR1, FBN2, SEC23IP, HLA-A, ORC6, NDUFB6, SMPDL3A, CSE1L, FBLN1, ODF2, SEC24B, ARFGAP2, NTAN1, RPS6KA3, ADGRL3, RAB34, WDFY1, SNF8, BAZ2A, ACTN1, ATAD2B, CYFIP1, ELP3, SKIL, UBAC2, RFC4, AP2S1, IFT80, DNAJC4, PBRM1, IFT52, FKBP10, RAB11FIP3, SLC12A2, SLC35A3, MBD1, EPB41L2, SMC4, NUP58, DDX6, BAIAP2L1, ZNF341, ENTREP3, FIG4, SYVN1, GULP1, CRIM1, SPTBN1, EIF4G3, GPC2, DLG5, PLEKHA4, NME1-NME2, RAP1GDS1, CNN2, PRPF40A, TACC3, AGO1, OFD1, SPIDR, GPBP1L1, ZSWIM6, ANAPC5, PTPRS, ACOT7, DCUN1D4, LRRCC1, GPAT4, RUFY1, MYOCD, TMTC1, GON4L, SLC35F6, ATP5MF, APP, EIF2B4, TGFB1I1, ZNF521, OTUB1, TMC4, CAPN5, MPDU1, CD151, ARL1, ZNF691, MOB1A, NCOR1, VGLL3, SPG7, GRB10, DAB2, CLTC, USP16, ABCB10, EDEM2, OBSL1, WDFY3, TTC27, TMEM126B, TIMM44, ZMYM6, SAMD8, SCO1, AACS, CSRP2, SIRAL2, HK1, GRAMD4, EIF3L, MRPL48, PSMB3, EPB41, CSDE1, PDE9A, ADAM15, PPP2R5C, CYRIB, LETM1, SIGMAR1, MFAP2, RBPMS, CDK5RAP3, COPG1, CTPS2, SLC9D1, CHN1, SLC50A1, TP53I11, GPR137, DDX46, PRPF3, SPPL2B, PPP6R3, ERGIC2, NPLOC4, POGLUT2, FAM177A1, TAOK1, PPOX, GLT8D2, ITGB1, UROS, MRPS15, PLAAT3, NAB1, KIAA0586, POU2F1, SLC25A32, PTGES3, MIOS, TM9SF2, UBXN2B, UBR2, CTSC, GNG4, KDM5C, HERC4, FLVCR1, NMT2, HCFC1R1, LOXL1, AURKB, LETMD1, SRF, ADAMTS10, RNF115, FCGRT, TXNDC11, CCAR1, SMARCC1, IGFLR1, ALMS1, FAM234B, NT5C3B, CAMK2G, SLC71A2, PIK3C2A, DEK, RBX1, HMG20B, RBBP8, ZNF532, ARHGAP22, CCDC32, DDHD2, SLC16A1, MRTO4, MIA2, RPAP1, MARK3, PRRC2A, ATXN7, VPS29, UBE2Z, ZFX, FAHD2B, SLC39A13, MFSD8, HLA-B, RABEPK, METTL6, CIC, MAT2B, FBLN5, WAPL, COX5A, BOD1, PTAR1, DVL3, GYG2, YIPF1, PPCDC, NUSAP1, STRIP1, ASAP1, SLC16A5, MDM2, TBC1D14, MATN2, SPRED2, UBE2V2, PSMA7, ELP5, NUBP1, LRWD1, MGST2, ANAPC7, CMTM7, ATP13A3, APOC1, RNF13, PI4K2A, HAUS4, TMTC4, CREM, BMP1, SLF2, RPAIN, PLEKHA6, TMX3, PLEKHA5, TIA1, CRLS1, CDC50A, ARPC4, GYS1, AS3MT, SLC25A23, PGLS, ALG5, COLGALT1, CLPX, FYN, DNAJC21, RNF138, HPS4, SIL1, OTULIN, SLC12A9, SAMD4A, KCTD17, KIAA0319L, ERCC1, BPTF, ABCD4, ADAMTS8, MPHOSPH6, BBS9, UXS1, GPHN, KDELR3, TATDN2, MTIF2, EEF2K, MBTPS1, TMEM245, OSBPL11, FAM222B, SLC66A2, ACAA1, RAB4A, FSD1, DPY19L3, HYCC1, ANXA5, VPS26A, RANBP17, WIPI2, AFMID, ANKS1A, SUB1, CLN3, MIF4GD, PTDSS1, KDM3B, POLR3E, RSU1, MELK, ATP5F1C, EMP3, TARS1, TATDN1, TARBP2, IRF3, TPD52L2, SUZ12, ANKRD52, FDFT1, ECE1, TTYH3, RNF10, PRR14L, TMEM248, DTNB, ARHGEF7, ATXN7L1, DRC8, PHGDH, COPS3, PPP1R18, ARMC1, CD47, PABPC4, EIF4A2, AFG3L2, ZNF236, SBNO1, ANKRD50, TAPBP, LRPPRC, BARD1, RGS10, TRAPPC4, GPN3, RPRD2, UBXN7, DTX2, ANGPT1, VEZT, SLC25A1, RAB5B, MCRIP2, CMC2, NFATC4, SMYD4, HACL1, GTPBP8, MAEA, SLC35B2, OGT, DEDD2, TMEM14B, POLR2G, TMEM59, ING4, ESPL1, CMC1, ROGDI, GALNT10, LRP3, BCAT1, INTS8, SRP54, ANKRD11, POMK, SND1, CCT8, OSBPL1A, U2AF1L4, PTPN12, TGFBR1, TM7SF3, SPIRE1, LPP, PXK, NONO, EIF4E2, CLPB, KIAA1958, RAD51C, TRAP1, DARS2, CBX5, MRPS5, LIMK1, MRTFA, ACAD10, NUCB1, IL4R, FGGY, ARL2, CUL5, DDAH2, DOT1L, RTN4, PDCL, TSLIG1, TM9SF4, PHF20, EIF2A, ZNF316, ZNF638, BLOC1S6, NRDC, EIF2B1, DYNC1LI2, RBPJ, CKLF, DPAGT1, SRP19, TADA2A, PCNA, GPR108, IFT38, RABEP1, PTMA, ZNF185, TCF3, PLXNB3, MTMR4, PHAX, UPF3B, UBA2, BACH1, MACROH2A1, NQO1, FANCA, MTMR1, UXT, SLC71A1, NARF, NEK6, TRAM1, LTAP1, NUDT6, MVP, MAVS, PPHLN1, HMGCL, ETV4, PGAP2, MRPL35, PPP2R3C, NDUFA7, FNBP4, ZCCHC17, NUP93, NAP1L1, GOLIM4, COA8, SLC43A1, MYO9A, STAU2, KIF20B, LSM14A, TRAPPC6B, MINDY3, TULP3, ADNP, EMD, RBFA, RNF14, RNF167, YIPF4, KATNIP, SUPT7L, CACHD1, RAI14, CTDP1, MCFD2, USP46, RESF1, HSDL1, PPRC1, DRAM2, THYN1, SSC5D, TBC1D22A, C12orf75, CNDP2, STARD10, GCDH, EPB41L3, CUL3, PLSCR3, UPF2, ZSCAN18, THRAP3, RALGPS2, CD44, HDAC5, CHD6, CNN3, UCK2, FNTA, GCN1, ALG9, PFKFB3, COL1A2, FDPS, ANKS6, NASP, DHDDS, EXO1, ARMC8, GSK3B, RBM34, SLC23A2, COPZ1, CCDC90B, NIT2, EIF2S3, TSPAN4, HNRNPH1, RALY, VMP1, MORF4L2, PIP4K2B, ATF7IP, HELLS, UBE2K, TSPAN9, RBFOX2, UTP18, TPRA1, USP10, SCARB2, HACD1, GIGYF1, PRMT7, ZZZ3, ITGB1BP1, LRRC45, ACTR6, RNF168, BBIP1, SVIL, GTF2A2, NDUFS1, SF1, PSME3, PLXNB1, ECD, SNRPF, FBXL4, MAPK6, TBC1D9B, QSOX2, FNDC3A, EEF1AKMT2, ST7L, FOXN3, PI4KB, FBXW8, NAA16, MAST2, SAAL1, PNKP, TTF2, NDE1, TXNDC15, ACBD4, TSPAN17, EIF3I, FOXRED1, ARID1B, NPRL3, STYXL1, TMEM209, BLTP2, TYW3, PPP1R8, TRIM5, GRB2, TLE4, DNM1L, RUSC1, CALD1, MYBL2, CMIP, CIZ1, ATP2B1, ZBTB48, CNOT10, ANKFY1, TPT1, RPS19, PTPRG, SBDS, IL6ST, PKD2, IGFBP5, CYFIP2, RNF8, WDR59, KLF7, NDUFV3, JADE1, CERS2, ELP6, CTBP1, METTL5, SNX25, PRC1, UEVLD, TGDS, EMC1, IFNAR1, CNIH1, SPNS1, HACD3, GOLGA4, EBPL, ABHD11, CBFB, YY1AP1, ARL3, SMARCA1, KIF1C, TMEM219, BRWD3, USP32, LGR4, TRO, DDX19A, BICRA, HNRNPM, ESCO1, PYCR2, ERICH1, CLPP, WDR41, GTF2I, TEX264, DENND5A, TBCD, PLAUR, EZR, AHDC1, TFDP1, EIF4G1, TMPO, LAPTM4B, SLC22A23, PRTFDC1, INTS7, HDAC3, MAN2A1, AGPAT3, CRCP, TMEM138, CRELD2, METAP1, ANO6, NPHP4, GSTO2, DNAJC18, SLC38A1, UBE2C, B4GALT3, XPNPEP1, SCAMP2, EMID1, POLL, PRRC2B, COL27A1, AAMDC, GMPR2, CCDC134, NAGK, ELP2, SLC39A9, EMC7, HFE, MAP3K7, FBXL5, ADIPOR2, NXPE3, KANSL3, LTBP1, SLC2A8, MMS19, TRAPPC12, DCTN6, TMEM94, RPS2, SLC37A3, LBR, ALG3, PEMT, NT5C2, ELOVL1, ARSD, CCDC88A, GOPC, MKRN2, PRMT1, RPN1, CLDND1, CSNK1D, SLC38A12, ITGB5, ZC3H14, TIMM9, SLC38A7, TOR3A, PHF3, FXYD5, LYPLA1, NUP88, BMPR1A, SLC30A9, GORASP2, PTP4A2, REV1, NAV2, PCBP2, SLC17A5, ICMT, PSAP, CHAF1A, HSCB, GLI3, ACTR2, NUP98, USP31, RCC2, TMX2, TMLHE, ALKBH3, SLC75A1, SUGP2, MLXIP, HMGXB3, CBS, RABL2A, KIFC3, FAT1, MTR, PABPC1, TMEM131L, KLHL2, CAMTA1, POMT2, SSB, ASCC2, LRCH3, NCOA4, STT3A, EPN2, HPF1, NOTCH3, NUP205, CCNJL, BAX, NUBP2, AMMECR1, TCP11L1, NME1, NOL10, TRPC4AP, ARPC2, NUB1, YKT6, DCBLD2, ZNF687, SUPT20H, LUC7L, SNX12, SLC66A1, HYCC2, TYK2, ANKRD17, TBC1D25, TUG1, BUD13, TTL, MRPS18A, TXLNG, ELOC, RACK1, PROSER1, IPO9, RPL27, MYO1B, PRCP, ZNF274, CUX1, SMG5, SEC11A, COL1A1, FAM114A1, MCUR1, SNX6, CCBE1, PKIG, FOXM1, MADD, WDR53, PRKAG2, CDC42SE1, BCKDHA, APMAP, RASGRF2, ERCC3, METTL23, RIPK1, SLC22A17, ANKRD54, PRKRIP1, PRR5, AP2A2, GOSR2, PIGF, ADD1, CAB39, SETD2, AK2, ADAM9, TAB3, KCTD20, MED13L, TXNRD1, BRAT1, NSL1, RPL11, ATPAF2, TWSG1, SGMS1, DNAJC10, MTOR, NF2, SENP2, ARMH3, VEGFB, NAA20, GAN, UBE2B, RPL30, GYG1, SCNM1, PAFAH1B2, ORAI2, STK17B, CRTAP, MKLN1, GLE1, HDAC8, DIABLO, TSG101, SUGT1, RPL35A, DGUOK, ERGIC3, RAB5IF, KANK2, MIS18BP1, KGD4, CCND1, TBL1XR1, ZNF512B, KMT2E, SLF1, MRPL38, UNC50, RHOT2, ARIH1, NDC1, SKA2, ATP5MC2, HERPUD2, NTN4, CASK, CSNK1A1, FOSL1, SREBF2, CTTN, LARP1B, MBTD1, PLPP5, ARF4, PNPT1, SP110, LPGAT1, UBE3C, HSD17B6, ICE2, ALG8, NUP155, RBPMS2, EXD2, PPIP5K2, ACLY, DYNLRB1, NDUFB9, NCOR2, MTIF3, OCIAD1, NSMCE2, PFDN1, CKAP5, ABI2, MBNL1, TMEM141, PRKD3, TBC1D1, TJP1, LIMK2, GCLC, ANXA7, PAPSS1, SNX5, RAB2A, RHOA, CNTROB, TPST1, DPY19L4, GPX8, ACAT1, CAPRIN2, NAPRT, INTS14, IST1, EDNRB, ITGB3BP, COX4I1, POMT1, ARHGEF40, STK25, CTNND1, POLE3, YWHAE, SEC62, TSPAN2, MRPL45, CAST, MTFMT, PARP12, UBE2V1, NBPF15, COX6B1, NCLN, ARHGAP5, ATG16L1, QSOX1, NSUN2, IPO13, GUK1, PSAT1, CRTC2, KHDRBS1, MTCH2, SPATS2, PIF1, CHLSN, TSTD2, UBE2Q1, TEAD4, AASS, FBXL6, PALLD, ANXA3, ZDHHC20, PHF21A, DDX27, MINDY2, CCDC82, CLIP2, PLXNB2, PSMB4, TOM1, NARS2, PMF1, ARMC9, RBM27, COQ8B, NTHL1, MRPL47, HNRNPA2B1, CTBP2, RPA1, COPE, ATIC, GPD2, PIGU, SF3A3, SIN3A, ETFB, RAB22A, ERLIN1, DENND2B, NIPBL, SNRK, NDUFA3, ZMYND8, UPF1, MLH1, UBE2Q2, GRPEL2, USP33, H2AZ2, SLC35B4, AP2M1, MYBBP1A, CAPG, RANBP3, R3HDM1, CDK11A, GLOD4, PUM2, MYL9, LEMD3, TRABD, SELENON, ANXA6, CYB561A3, MYD88, USP48, SANBR, PAPOLA, SHMT1, ANKRD39, CHD1L, EXOC2, TASP1, ZDHHC13, TOM1L1, SF3B3, DONSON, CCDC9, TPRG1L, RMND5B, CCM2, SREBF1, MAP4, ATP11A, TPST2, MAPKBP1, UCHL3, XPNPEP3, UBA1, MFF, ADAM19, LGALS1, NOP56, RPS6KC1, LRP6, SPEN, UBE2D4, TMEM181, FUOM, CENPO, LRIG1, CEP57, CHTOP, PIGG, ERCC2, BLVRB, ZNF280D, SEC63, ZNF121, TMEM161A, POM121C, STAM, PSMA6, CSPP1, DPP8, WNK1, LDLR, WDTC1, ANXA11, IGF2BP2, PAXX, RAB1A, ATF1, KBTBD2, RPTOR, KLHL22, SECISBP2, ERAL1, STX2, ANKRD13A, PMS1, BMAL2, TNPO1, VIM, TAB2, DEPDC1B, ELOVL6, TOR1AIP2, PDS5A, B3GALNT2, MNAT1, CCNG1, U2AF1, ALDH18A1, AMBRA1, PTPRF, CCDC91, USP34, ACADVL, ARRB2, U2SURP, SCAF11, NOC4L, EPS15, MRPL37, REXO2, TANC1, PLOD2, DROSHA, LIN54, UST, PNPLA8, COMMD4, BTBD1, CABIN1, MIB2, MAPKAPK5, TMF1, DCPS, RAB11A, MAPKAP1, MCM4, DLGAP5, FGFR1, ATG4D, TMEM41A, DAGLB, RIC8B, TUBGCP3, HDAC11, NSD3, BTF3, RTF1, SEMA6A, CRMP1, TEAD1, GNAI3, PPM1G, GLIPR2, TMEM63B, WASHC1, SOS1, SDC4, PFDN5, OCEL1, SLC67A2, PITPNA, SLC33A1, SMC6, LPCAT4, TRIM37, PSPH, CCDC85C, UNC5B, FANCI, SH3YL1, KDELR2, PCNP, FASTK, NUP214, PCMT1, MFSD2A, TCF12, LDHA, CLASP1, TCF7L1, ZNF354A, SCAMP3, FAXDC2, CCNYL1, NUP160, ARPC1A, ABCC4, JADE2, METTL9, TFDP2, AMMECR1L, CNOT7, DPH5, ZC3H18, CDCA8, LRP8, MIMS1, AKT1, DLG4, AMT, HP1BP3, CNOT2, YARS1, AKR1B1, ACTR3B, ERP44, PSME4, OGG1, ILF3, PIM2, SLC39A10, HSP90B1, METTL2B, EIF3H, DOCK1, TRIT1, ARHGAP1, HLA-C, ABHD16A, RRBP1, HAUS2, FSTL1, DBNL, LUC7L2, KCTD10, TOLLIP, AUTS2, SETD7, HEXB, ATP5PO, PDCD6, SEC23A, RNF170, PDLIM4, LSM14B, PITPNB, IRAK1, PTK2, MINPP1, MTDH, SGTB, TAF5, NBPF9, XPO6, FARP1, SNX19, COX6C, GLCCI1, RABGGTB, PREPL, ERGIC1, RNF4, BFAR, NIPA2, MAGOH, CHD4, CPT1C, NDFIP1, ZDHHC5, PSMD1, LZIC, ANAPC11, ZCCHC7, SDR39U1, CNOT11, ESYT2, AKIRIN1, SLC7A1, SEC23B, SYTL2, ATP6AP2, CFAP36, TADA3, BCL7B, WDR19, XPO5, MTA3, CHAF1B, RALB, EIF3K, CADM1, SULF2, CCHCR1, PTGR2, ADK, SPOCD1, MTHFD1, CTDSPL2, PRIMPOL, HMMR, USP1, TMEM62, OBSCN, ERCC6L2, ACAA2, SNAP23, BIVM-ERCC5, EIF6, PPP1R37, PUS7L, RNMT, UBA52, SMAD2, PUDP, ZNF451, MKKS, NOP58, ABI1, MDFIC, MME, BRAP, AVL9, SUMO2, ATP5MC1, PDE5A, LSS, NUP54, BICRAL, USP13, CLEC16A, INIP, ABHD12, HIKESHI, NME7, ATP6V1H, IFT122, SERINC3, ATP11C, RPL10A, TPGS2, ARIH2, RPL18, RANGAP1, MORF4L1, PRKAB2, RFC2, CORO1C, CCNI, RPP21, NACC2, UBXN6, HDHD5, NOMO1, MTHFSD, EMC4, DCAF6, APBB2, GPR137B, HPS3, STX4, MDK, CPSF4, EGLN2, ANLN, VARS1, TRIM65, DDX39B, TM9SF1, CENPE, GOLPH3, MTA1, FAM3A, GAS7, DPM2, NID1, SPATS2L, ZDHHC16, SURF1, SH3BGR, COP1, CDC45, CENPN, PTGES3L-AARSD1, SNRPE, DNALI1, ETNK2, PI4KA, JTB, RPS5, STAMBP, ITSN2, BRD10, ARL6IP4, XPO1, PHF14, METTL26, ECI2, ACSL3, ARAP3, PSMG1, ZNF280B, FXR1, PPP2R5E, SPG11, RTCA, ATG4B, CTNNA1, ATP1B3, ACO2, FAM193B, TAF6, PSMD4, USP28, TMEM147, UNKL, ABCC5, TRPM4, GPATCH2L, ETFA, PWP1, ALKBH8, RPS18, SCMH1, PDPR, CENPP, OGA, DNAJC8, CKAP2L, USP9X, ZFAND3, OCIAD2, KCTD1, BCL7A, CNNM3, TMEM260, NAGPA, WDR76, NISCH, METTL2A, GGA1, TSC22D4, ANP32E, NCSTN, METTL8, SUN1, PHLPP1, HIF1A, MARK2, SARNP, CDH24, SLC35E1, NMT1, TRIP13, TRDMT1, BCL2L12, EZH1, SARS2, RAC1, ANKS3, PIKFYVE, MTMR12, CAPZB, UNC119, PRKD2, LARS1, RPN2, ACAD8, PHLDB1, OXSR1, LRCH4, FAM228B, PTPN11, MDM4, PRRC2C, PPARD, RBM23, NCBP3, TCOF1, SEL1L3, TANGO2, UQCC1, RBBP7, TBCA, DDX49, NAA60, USB1, ACTR3, ZFYVE27, PCCB, MAP4K5, BABAM1, PDXDC1, PLAA, CEP20, PTCD3, MYLK, FBXO17, TRPT1, ABCC1, PARK7, TNC, POLR2J2, NDUFA13, HOOK3, SULF1, MAP2K1, USP44, CHKA, TRA2A, PLEKHH2, CCZ1, SHANK2, RPL12, PIP5K1A, POLR1B, NPC1, DNMT1, TTC7B, LSM2, HSPA9, ALKBH6, ATOX1, PIGT, POC1B, ATXN2, ERI3, MAGI2, IFT46, TPM2, IFTAP, SMPD4, STK24, CNN1, BOK, YES1, CD164, ASAP2, ARRDC1, LRRFIP1, MTHFD1L, CHD9, PHACTR2, TAF13, APEH, RAPH1, PARVA, NAXD, MKRN1, TRPC1, IGF2BP1, GPRASP2, BCL2L13, IQGAP1, CAD, CNEP1R1, ALDH2, BCAP29, GINS1, MCUB, ARV1, NRAS, MAP4K4, SGSH, SCFD1, TTC17, HMGA1, SKP2, RPS15A, NMRAL1, MTRES1, ADPGK, RNF121, CD46, SNRPN, SCAI, JMJD1C, TRNAU1AP, ZMYM5, HYOU1, SLC35B1, UBXN11, GMPS, BRCA1, LYRM1, KXD1, STK38L, NOMO2, ARNT, STT3B, RHOT1, GATD1, FBH1, EIPR1, ZNF512, ALPL, DSN1, PCNX2, MRPL4, DEF8, PRKCI, WIPF2, MAP3K20, KRAS, SLX4IP, TSPAN5, TRAIP, ACTR1B, MTCL2, CEP95, USP39, PRKAR2A, ANXA2, SHISA5, ADCY6, SRSF4, ZBTB38, PPP2R1A, SLC7A6, MTERF4, FLOT1, SCRN2, DLC1, SHLD2, OSER1, CDC123, TBC1D2B, NUDT22, LRRC8A, PTPDC1, ALG6, TRMT2B, USP4, ACADM, SNX17, DAP3, AP3S1, ZNF562, TRIM33, CCT4, CTNS, SLMAP, CCPG1, ZNF283, NR2C1, PEX7, C9orf85, SEPHS1, RPS16, MACF1, SIK3, RASSF4, NELFA, SLC6A6, SLC35B3, DNAJC11, FAM53B, TSC1, SQSTM1, COX16, GBF1, SCAP, MTNAP1, SCARA3, KLHDC3, WDR20, DPCD, OSBPL8, FASTKD1, UBLCP1, NECTIN3, UBAP2L, APOBEC3F, SART3, RIOK3, METAP2, REXO1, TLCD3A, YIF1A, ETV6, JARID2, CLCN2, BECN1, KIAA1191, UBE2E1, EI24, MSH6, HSPA4, TSPAN14, SOD2, PTPA, IFT22, RCOR3, TK2, SPART, SEZ6L2, UROD, UBE2G1, ABRAXAS1, UTP6, DHTKD1, ZDHHC3, LDB1, FDX1, BCAT2, FADS3, PTPN9, MAPDA, ANKRD12, TAF8, THADA, MICAL1, PCYT1A, TMEM87B, ARHGEF17, HDAC7, CRTC1, C11orf58, TOP3B, IKBKB, LIMA1, RBMS2, BTRC, SUMF2, CYBC1, DAG1, PSIP1, HEATR5A, ATP5PB, NFATC2IP, HNRNPR, FRRS1, ZSWIM4, ZWILCH, LARP4, LDB2, EHMT1, MPZL1, SUGP1, TRAM2, COL6A3, SERPINE1

Column: 13059_2018_1512_MOESM2_ESM.xlsx-SE_H1-_ME-Gene-symbol
Genes (397): TUBB6, DNM1L, DMKN, EPB41L2, SPEN, PTPN11, FASTK, AKR1A1, SPRED2, KMT2E, CLDND1, ATG4B, LRRFIP1, SORBS1, NSDHL, SLC25A29, WASF1, FBN3, KLKB1, EED, HAUS1, CDCA3, PPP4R1, MARK2, PLAG1, SSH1, ZNF239, ZMYM5, GRAMD2B, TMEM69, HERC4, ORMDL1, SMTN, POGZ, SMPDL3A, TFAM, PPFIBP1, ITGB4, MTA3, MYH10, EIF4E2, CARS1, TP53I11, SOS1, HDAC7, HSD17B14, RBCK1, RACK1, BECN1, ZSCAN29, RPUSD1, CANT1, PTPRA, FANCG, SLC39A13, LRRFIP2, PHACTR2, ARHGEF40, ARHGEF10, PRRC2A, ACTR3B, CDON, ADCY8, CASP8, MMS22L, SLC2A6, COQ4, ANGEL2, TUBD1, LAMA5, DPAGT1, RERE, FGFR2, DPH7, SUMF2, FUBP1, PHF3, SLC50A1, ANKRD10, FLNA, STYXL1, METTL3, TEDC2, TMEM161B, PRDM14, RAB4B, SPATS2L, ACTN1, GPR176, APBB2, TPM1, ADAMTSL4, TOR2A, TUSC3, VPS39, RAB17, ZNF263, EIF4A2, TMC6, EPB41, ENTR1, MYLIP, ADNP, OCEL1, DPY19L4, TSTD3P, NMT1, FAM193B, PLEKHG2, ATF2, ACOT9, LMO7, RPL8, WHR1, EHMT1, TNRC6C, POLR3D, CD200, LUZP1, TRIT1, STK25, GRB7, MPHOSPH9, PPRC1, PUS7, PTPRS, LETMD1, ARID4B, RBM5, PIGT, SETD4, SLC37A4, GBF1, ZMYND8, NOA1, RANGRF, TEAD2, PIP5K1A, TULP1, RPL5, ACYP1, RPUSD3, TRIM36, TYK2, SEMA4B, AGPAT5, NET1, ZFAND6, RNF146, HRAS, DTX2, PTP4A2, PRMT7, ZNF317, CAPN7, APEH, RAD52, ZC3H4, PPOX, SEMA6C, PPP4R3B, EML1, CPNE1, ARHGEF7, PATL1, TNC, ILF3, ACIN1, CADM1, AJUBA, CCNT2, NEXN, ADIPOR2, ALG2, ST7, VPS52, RACGAP1, MAP4K4, RCBTB1, VARS2, ACAA1, FLOT1, SF3A3, CEP43, APEX2, BAG6, ZKSCAN8, KNTC1, SLC25A23, CCDC169, GLYR1, ST7L, CNOT6L, PIP4K2C, PTMA, OBSL1, YIPF1, NUP133, TNRC6B, LTBP4, PROCA1, ZGRF1, PLA2G4B, TRMT1, METTL5, MYO18A, UFSP2, SEMA3F, PHYHD1, CHMP1A, NBEAL2, NASP, TARBP2, SRSF6, CEP78, EML2, WDR1, FKBP14, SMURF1, RBM39, LOXL3, NEURL4, ZNF202, NF2, PRC1, WNK2, RXRB, COL6A3, NOLC1, ANKRD12, PPP1R35, KIAA0586, C9orf85, DLG1, ARMCX2, FKBP5, WDR73, ZNF195, WNK1, PXYLP1, ZC3H18, C1orf54, HMGXB4, NLGN4Y, BBC3, CARM1, NEK3, PACRGL, NGLY1, LRIG2, CARMIL2, ZKSCAN5, LRIG3, MSH2, IGSF3, XIAP, HDHD5, DGUOK, CAPRIN2, PROM1, DGLUCY, SPTAN1, PLCD3, ORC4, BCLAF1, MARK1, SLC12A4, PABPC4, AGPAT1, EXOC7, HTRA2, PHF1, RUNX1T1, POMK, PICALM, PEDS1, GLB1L3, MIA2, ENC1, FBLN1, NAGLU, DIAPH1, NDOR1, PGS1, PTGES3L-AARSD1, SYNE4, GPR137, RWDD3, C20orf96, APBB3, GOLIM4, GSTT1, RBL1, TMEM126B, TSPYL2, LAS1L, SFXN4, SON, GABRP, SERPINH1, RALGPS2, RPS24, DNMT3B, STRN4, VLDLR, SIGIRR, MPZL1, DNAJC16, TMEM120A, PGAP2, PCM1, RPS6KL1, CRYBG2, MAGI1, ZNF346, RO60, ANAPC7, ZNF532, GTSE1, KIAA0319L, MOCOS, NFAT5, CLSTN1, EIF4G3, CIZ1, MBD1, IQCB1, INTS7, DDX42, SIX5, ADCY2, RBM6, STK16, CD44, HAUS8, CTNND1, AP1G2, PRKAR1A, RCOR3, TSTD1, INTS12, CLN3, STXBP6, ZNF502, ESPL1, LRP8, DOCK7, NUP42, NETO2, AXIN1, TMC7, BCKDHA, TCF7L2, PLA2G3, ADAM23, PARPBP, BPTF, PUF60, PLSCR3, CLK1, CRIP3, RC3H1, PLPP1, TNRC6A, ZNF142, LSM14B, LYSMD4, PXMP2, GPBP1L1, TRPM4, METTL26, IKZF5, SF1, CSNK2A1, CRIPTO, MFF, TCFL5, IQSEC1, ZCCHC10, TYSND1, HDX, TOPORS, TUG1, SLC38A6, EZH2, NBN, APP, AMMECR1L, RNF19A, BTN2A1, NAT1, SYDE2, YDJC, FAM53B, KIAA1191, ADGRB2, NSUN5
